Source: Rummagene, which extracts columns of genes from supplementary tables. Genes are given as human symbols even where the study used another organism, and not in the table's order.

Genes (534): STXBP1, ATAT1, FGF5, STAG3, ZBTB12, EFNB2, MYLK, COL4A6, USP47, PITX2, FAM107B, ZNF331, LIN9, NKAIN4, ZNF385D, OGG1, PELI2, RCAN2, SNORC, HOXB2, KLHL35, NUP210L, CDH8, SOCS2, PPP3CA, ZNF175, NDUFB9, ZNF470-DT, S1PR3, MEST, NXNL2, GGN, TCEAL8, LAMC2, CD24, NR1D1, MEGF9, ADAMTS6, CTSC, CASQ1, EBF1, ZNF446, WNT8B, MMP2, EML2, CCN5, ADRA1D, PPM1B, COL26A1, VSIG10L2, TSPAN32, NOP2, MZT1, CHST11, UPK3B, GCK, NEMP2, ITPKA, KCNJ13, PEX1, AKR1C1, LYNX1-SLURP2, ZNF747, SAXO5, IFI16, CDHR5, ABCC3, TBX2, POGLUT3, CCDC196, ZNRF2, HHIP, HOXA11, PRKAR2B, ZNF232, HPS3, HDDC2, SULT1C4, TULP2, SYN2, GALNT9, KCNK12, ZNF135, CYP2F1, ENG, DUSP23, MAP7, PON3, C10orf90, SHOX2, FLNC, MARF1, ANTXR2, AKR1C2, ELF3, INHBC, SPOCD1, ALDH3A1, PAM16, PAX8, CHRM4, BBS1, SIX3, MTERF2, TRIM7, ZNF467, CAVIN3, CCDC24, ARL4C, ZNF829, ANXA8L1, PHKA2, SPINT1, CES4A, RPS6KA5, NPHS1, CISH, DUXB, KRT81, SOX10, ZNF185, CCNI2, CCDC110, PPP2R3B, ARMCX6, HSPG2, CARHSP1, TMEM79, ZNF436, MAGI2, CCDC146, MVK, ACP5, LMOD1, PRSS36, TRHDE, ABCD1, G6PD, ANK1, CD9, NDUFA13, ANKRD13A, ANO7, MPL, MDGA1, ZNF124, SCGB1A1, PDIK1L, PTHLH, RLN3, TRH, NAPA, FBXO27, P3H3, CERKL, B4GALT4, FGL2, NF1, ADIRF, PTGES, CHAC1, CLDN4, PCSK5, TNFSF9, PKP2, TM4SF18, CROCC2, DTX3, DRC8, TPSG1, CYP3A4, COBLL1, FOS, MYEOV, HLX, ATCAY, ABCC2, C8orf74, RSPH14, NOXA1, MYCBPAP, RNF157, IRF5, GPR55, SLCO1A2, CYP2W1, MAMDC4, EYA4, ETFBKMT, SCD, STAC3, TNC, C10orf95, PRKAG1, YIF1B, MAST4, RAB26, CP, CACNA1H, INSIG1, ASPDH, CXCL3, DNAAF3, COL13A1, KRAS, PPL, PRKCH, ZNF432, IL13RA1, GRIA4, SLC10A4, VWDE, THRA, B3GALNT1, PKDREJ, OXCT1, SERINC2, H2BC10, ZBTB45, NNT, KLB, ETS2, WEE2, JRK, NR0B1, PRKN, FCMR, CCBE1, AGK, FST, SLAMF8, FOXD3, TAPBPL, CREB3L2, KHK, MMAA, RHCG, SHLD2, CA7, ZNF181, OPLAH, THADA, BOLA2B, GREM1, ENTREP3, LPAR2, ELN, PRDM8, ICAM5, HOXB3, ZFYVE9, SSC4D, IGFL2, KRTAP2-3, TRPA1, ST7, VCAM1, AZIN2, LZTR1, CEP72, MSMO1, IL22RA1, LMOD2, SPEGNB, TMEM161B, GPC6, PCOLCE, PPARG, RRAD, ABCA1, PPP1R14A, IGFBP4, ALAS2, EVA1A, STK26, SHC3, PITPNM3, KAZALD1, PLIN2, MROH2A, NPR3, FMO4, MYOM3, EFR3B, CLDN18, KDM4A, DDN, CAPG, BNC1, NLRP6, RUNX2, CYTH4, RNF224, MARS1, ENKUR, STPG1, FNDC4, IKBKG, ZSWIM7, KCNQ5, EYS, RDH12, OR1J1, CPLANE1, ZNF717, BDH1, MUC4, DBF4, NTF4, ZEB2, ELL3, INHBB, CATIP, SPEG, CREB3L1, NATD1, CAMK2D, IL24, TEX52, GCC2, SLC35G1, NPAS1, NUPR1, ZNF165, MYRF, TBPL1, ZBTB1, CHRND, IFNLR1, MDK, HOATZ, SLC35A3, DLEU7, SECTM1, RMC1, FAM114A1, CEACAM1, PHAF1, CCR10, CLDN7, PRRT2, C16orf95, R3HDM2, CEP85L, IQCK, FAM131C, ABI3BP, PPM1N, PLPPR3, ZNF473, TMEM143, RASSF4, SIDT1, MATN1, MT1E, COXFA4L2, ADAM12, VWA5B2, PKD1L1, PTPN6, UQCC2, ZNF263, IL12RB2, ZNF333, DEFB131B, BARX1, ANKRD18A, SYT2, DPY19L3, GPRC5B, HES7, CCDC152, F2RL1, TNS4, ZNF582, ARSJ, H2AB1, ADRB2, GPR162, FHAD1, MZF1, PLEKHA7, POU3F2, IFIT3, SPINT2, ELOVL7, EPHA5, DNAH5, VWA3A, TMEM39A, RBM7, IGFBP1, TSGA10, CBR4, ZNF566, ZSCAN5A, ARPC1B, AKR1B10, NINJ2, STAT5A, CD4, GPR132, JCAD, PARD6G, ABCB8, VSIG10L, SMARCD3, WNT16, FCHSD2, BST1, RXFP4, SZT2, ANXA10, BOLA2, ZNF215, TMEM92, CRYBA1, ZNF606, MAGEA3, BCAR3, TNFRSF11A, DEPP1, CAVIN2, CYP27B1, DNAAF8, SCMH1, CREB3L3, SMTNL1, RBM47, GNA15, BBOF1, TSR2, CSF1, EDIL3, TGFBR3L, HROB, BCL2L14, CLDN2, SSPN, CNNM1, ADAMTS1, BRAT1, DNAJC16, PLEKHG6, ZBTB48, LOXL1, CCDC81, TSPAN11, DDX59, SOX21, GRIN2C, PLP1, ZFP69, SLC25A10, ZNF549, EMP1, FOXQ1, TMEFF2, PRSS37, HDAC7, PNMA8A, CLUL1, ANGPT4, CFAP44, BHLHE41, IGLON5, EEPD1, BHLHA15, ARHGAP28, ARL3, RIC3, KLF4, VCAN, RIPPLY1, LMO3, ERI2, KCNIP2, TSNAX, TMEM9B, CEP290, CFH, PPM1L, FYB2, FAM219B, LDLRAD2, DNAH14, MPP1, DGUOK, SPSB2, NOX5, TARS3, IMPA2, AREG, HFE, ODAD1, PDE6B, FZD4, THSD7A, IFITM1, NKD2, ACSM4, SCN1B, ANPEP, BRD7, LMO7, NEFM, TMEM171, MEGF6, MAP3K13, CCR7, CDC42EP3, MED12L, RTRAF, VWA3B, VEGFC, LCA5, MLPH, TXNIP, FBXO24, AVPI1, VGF, CCDC102B, FEV, ABTB3, GSAP, CA12, PRDM7, KCNA7, MOK, DNASE1L2, CES1, MTO1, EREG, KCNJ2
Column: 41419_2025_7531_MOESM7_ESM.xlsx-Sheet1-Supplementary_table_1_Up-regulated_differentially_expressed_genes

Genes (564): PRXL2B, FLCN, GPR20, CDK8, TM9SF1, CNDP2, ARMCX5, SARS2, RSU1, SLC35E3, A2M, APLP2, CTC1, RGPD1, HUNK, REEP2, RANBP6, ASB18, FAM228B, TGFBI, OSGEP, DMKN, SPTBN5, CENPC, LYRM7, IL6, EBAG9, GEN1, PHF14, SGPL1, LSM14B, OXR1, F2RL2, B3GAT3, TAF8, PCSK7, DSC2, NCAPD3, USP37, IKBIP, LEMD3, PSMG1, TBCC, TRPM7, VSIG2, MPHOSPH10, SPDL1, PLEKHO2, KIF18A, ARL4A, AGTRAP, PIGS, CYP24A1, URM1, TCTA, SMAD7, SMG5, INTS5, DOK3, ICAM1, EVC, AIRIM, NCEH1, ZMAT5, SECISBP2L, GAR1, CUL2, JAM3, UNC13A, NDST1, SOAT1, PSEN1, PLEKHM1, TRIM32, BTNL9, ERCC6, POPDC1, ZDHHC3, SLC71A2, GCNT2, RBSN, SCNM1, DNAJC22, KDM8, TRAF3IP2, MAP1LC3A, ASB3, SLC22A17, MED20, C1QL4, SFXN5, UAP1L1, SMAD5, CYP26B1, NSL1, RYBP, RADIL, CHST14, TRPC4AP, HRH1, HSPA1A, PARP2, SLAIN2, FBXL18, ZNF445, CAP2, NUDCD1, MN1, UQCRB, PPP2R5B, SPPL2A, PPM1D, LITAF, HELZ2, EBF3, VAX1, JMJD6, KCTD12, ADAMTS12, SUMF1, KIF5C, E2F6, FKBP10, PALD1, CHIC2, FLT4, RGPD2, POP1, MRPL13, ADM, EMX1, MTFMT, F10, APH1A, RTN1, RFPL1, DNAH1, HTR2B, EXOC5, GPX8, SLC16A4, ACTR8, KLF10, BMP7, STMN3, HPF1, PLCH2, ARMC1, BACH1, ZNF469, PGGT1B, CMTM8, KAT2B, VSTM1, ISG15, SGK1, EIF4E3, PHLDB1, SYDE1, XRCC2, CDRT15, LHX2, MRTFA, NBAS, HOXD10, CA8, PCDHA11, SBK1, PSMD13, SLC1A1, EIF4EBP2, PHF13, RBM5, PDLIM5, YIPF5, MCIDAS, PCBP4, FAM111B, PM20D2, RNF26, PCDHA10, TUBGCP5, TPM2, SKA2, SERPINH1, IDNK, NEDD4, PLAC8, FBXO33, CHDH, HOXD13, FOXO3B, LSG1, CAT, SLC2A8, STARD3NL, NEO1, TMX1, CNTROB, FAM13C, HNRNPUL2, PAIP2, SETMAR, SF3B4, CSGALNACT2, EMB, PURA, FERMT1, PDCL3, NCOA3, CEMIP2, CDCA2, NEMP1, COL4A1, CYBRD1, SFXN2, CHD5, CCN2, ITIH2, ADAM23, TPD52L2, RIPK2, SFMBT1, WDR47, FASTKD2, SPATA2, KIF23, DIAPH3, TUSC3, SLC45A1, FBXL5, SLC30A3, SLC26A11, AURKA, RBM38, ZMYM2, RIT1, GRID1, ZNF703, HEYL, C12orf43, TFRC, PMVK, NEFH, CD40, VAPB, RNF14, APOBEC3B, IFT46, SKIC8, HMX1, ILKAP, ZC3H3, THOC5, COX6C, LRRC20, ZSWIM6, DAPK1, PITPNB, TP53I3, RASSF1, NFKBIE, TCAF2, MYOT, FRA10AC1, CKAP2L, HAT1, KLHL18, THUMPD1, CMTM3, IQGAP2, NDEL1, CERS4, SPATS2, MGAT5, CHST10, ABCD4, RALGPS1, CCDC125, SLC27A6, ROBO1, MAFA, TSHZ3, NOL11, KIF3A, IREB2, RPRD1B, GLB1L3, POMT2, TEAD1, FLVCR1, DNAJA4, AAK1, NFATC2, TLE2, OAT, PIP4P2, SLC43A2, ROR2, SOX2, SRGN, CXCR6, MYH14, SMIM8, ENDOV, MTPAP, CRISPLD2, NALF1, ARHGAP27, PRDM6, DUSP1, ADRA2C, MGME1, FBN2, DDX52, PCDHA12, MAPK8IP2, LHB, RNF217, MANF, TUSC1, AAR2, NDRG3, CHMP6, FAT1, CFAP184, ZNF408, ZFYVE28, PDRG1, RIPOR3, ZWINT, KNL1, CAMSAP2, IGFBP2, NUP160, ZFP91, EFNA5, SOX9, ASTN2, ZDHHC11, ALDH1A1, ZBTB7C, DENND3, JAG2, SH3PXD2B, CLGN, OPA1, FIBP, VPS11, ABHD3, C10orf105, IPO11, ZNF281, TMEM201, RAB33B, ERAP2, GEMIN5, DSP, POLR2B, ADAMTS13, KBTBD2, TMEM178B, FBXO7, BLOC1S2, URB1, SCAPER, MLYCD, AFF3, APEH, ZNF502, RNF19A, SCPEP1, POLR2G, RALGAPA1, DNMBP, AQP6, SELENOK, ERCC4, SLC35E1, SCAMP2, GPR39, FAM219A, LILRA6, PCDHA1, RIOK1, CKAP2, PLA2G15, BABAM1, IL6R, OPA3, PAXBP1, CASP7, KCNK15, CCND3, KCTD20, CTSH, LARP4B, SLC2A3, TRIP11, HERC2, CFAP410, IL32, DMRTA2, NTN1, TTLL4, ALPK2, GLDC, NPRL2, SLMAP, QDPR, EPAS1, ATAD2, ZNF721, CALCOCO1, LAMB3, RNF168, C6orf47, KANK1, FSIP1, ATP6V0A1, SAR1A, LNPK, KCNQ2, ATXN7L3B, POFUT2, ZNF346, MYBL2, KMT5B, BIRC3, INPP5F, MUC6, NAIP, ABCD3, FZD1, VDAC3, LRRC3, ANAPC4, MRPL1, ANGPTL4, PDK2, ITPRIP, SCD5, LIMA1, SELENOM, DENND5B, HOXD11, SLC25A32, THBS1, SP6, CMBL, ALDOB, RELT, ADD3, APPL1, ELP4, VAMP7, EDEM2, IL15RA, C1orf53, TTYH1, FBXW2, RANBP10, PTK7, TFCP2, ATAD2B, ACVR1, TIMM10, FNDC1, MID1, DYNC2H1, ASH2L, LDB3, SYNJ1, GTF2F2, DDX23, ANXA6, FBXO41, UGT2B7, SPHK1, SMARCD1, NQO2, DNA2, SDF2, HEXA, NNMT, MTMR9, RWDD2A, DLX1, SAP30L, EPG5, PDE9A, ZBTB34, SLC29A2, DGKG, IGFBP3, STK36, PCDHA3, DUSP3, PHF19, NODAL, CYTH1, CNN2, PDGFC, PCDH9, SLC9A8, COG3, MOAP1, GXYLT1, PCDHA2, MIMS2, DDX39B, NDRG1, GBP1, LAMB2, DIP2B, TMEM45B, DSG2, TSSK2, UBTD1, TMEM68, TP53TG5, NR1H4, WDR91, ARF3, ADAMTS7, NKX2-5, COXFA4L3, MTG1, SLC35F6, SDC4, RNF7, RRS1, CLN6, ALDH9A1, TEP1, CRTC2, RHEBL1, H2BC12, EPHA10, GAD1, C3, HELLS, TRAPPC2L, SLC1A7, HS3ST3B1, RANBP2, GATAD2B, TTC9, TROAP, SDK1, HYCC2, ATP6V1C1, TTC24, KANSL2, NDC80, RBM43, SACK1H, PIK3R1, FAM186A, OPN3, NAA40, TEX264, ANKRD45, HNRNPH2
Column: 41419_2025_7531_MOESM8_ESM.xlsx-Sheet1-Supplementary_table_2_Down-regulated_differentially_expressed_genes

Paper: PMC11978998
